Source: Rummagene, which extracts columns of genes from supplementary tables. Genes are given as human symbols even where the study used another organism, and not in the table's order.

Genes (42): AR CREB1 E2F1 ELK1 ESR1 ETS1 FOXO3 GATA1 GATA2 GATA3 GLI1 GTF3A HIF1A HNF1A HOXA1 IL6 JUN KLF1 KLF4 LHX8 MNX1 MYB MYC NANOG NOBOX NR3C1 PAX1 PGR PTTG1 REPIN1 RUNX1 RUNX2 SMAD3 SP1 SRF STAT1 STAT3 STAT4 TBXT VDR WT1 YY1
Column: pone.0057180.s008.xlsx-STable1-Associated_TF_symbol
Caption: cell cycle processes or direct cellular differentiation as end effectors of associated signaling pathways. **Table S1**  TF reporters according to biological functional category. Categories are based on the Online Mendelian Inheritance in Man database (http://omim.org) and TRANSFAC database (reference #36). Binding sequences for associated TFs and references for binding sequences are also listed with the PubMed ID number of references indicated by “PMID”.(XLSX)  Click here for additional data file

Paper: PMC3620167
